Paper: PMC10065074
Gene lists read by software from the paper's tables and supplementary files (Rummagene). Names were converted to human gene symbols, whatever the organism studied; row order is not kept.

Column: jci-133-165863-s179.xls-TurboID_and_IP-TurboID_MS
Caption: Supplemental table 2
Genes (543): TPD52L2, FNBP1L, PLAUR, F8A1, BLTP3A, VPS11, PDCD5, USP54, MARK2, CCDC88A, SLC4A2, PEA15, IL6ST, MARK3, SPAG1, EEA1, KHNYN, SCAMP1, PLEKHG2, YKT6, PARD3, FHIP1B, SNTB2, GSK3A, NISCH, GGH, ARHGAP32, USP12, LRPPRC, LRCH1, RAB3IP, CCT5, MAP4K5, KRT1, ROCK2, NPC1, RFWD3, MCAM, HSD17B4, DDT, STEAP2, ADAM9, MTM1, AP4E1, PSMD6, CPNE1, CYTH1, STOM, TBC1D22B, CSE1L, TRPM4, HIP1R, LIN7C, NPTN, USP32, TRAPPC4, RHBDF2, TMEM237, CLTC, SNX33, PHLDB1, PDXDC1, ARVCF, TNFRSF10B, KRT14, FAM171A1, CADM4, APLP2, EXOC4, RASA3, PRKAG2, RNF149, STX10, MAGI1, GRIPAP1, EGFR, ACACB, ABCC4, EHBP1, VANGL1, CCT4, QSOX2, CKAP4, SCARF2, ANO6, HIP1, SPRY4, DOCK11, TMEM200A, BORCS5, ARFGEF2, RABGEF1, ARHGAP1, TRIOBP, SLC7A5, PPFIA1, CORIN, MTOR, ITGB5, ABI2, APPL2, MON2, PFAS, PCDH7, UTP18, FIG4, NIBAN2, ITGB4, NQO1, RAI14, CDC45, FKBP15, SEC24C, STX16, LRP1, USP43, DOK1, CCDC88C, AVL9, MYL12B, VAC14, RB1CC1, AGAP1, PIP4K2C, SLC39A10, TXNL1, LRSAM1, ZDHHC5, CCNB1, SHMT2, HLA-A, PC, NOTCH2, VPS50, CXADR, YES1, KCNN4, TTC12, CNOT6L, ARFGEF1, PRKAR2A, TNFAIP3, ITSN2, SLC12A4, EXOC1, ALDH1B1, GANAB, ERBIN, PLEKHO2, DPM1, ATP1B1, CCDC8, ABCC1, BCR, PEAR1, ITGA2, RELL1, STEAP3, ROBO1, KIDINS220, CTNND1, NF1, PPP1R13B, SNX3, VPS37A, EHD2, TNIK, LRRC8D, SLC3A2, LRBA, DENND4A, NBEA, FRMD6, DTNA, LLGL1, CASP4, MYO5A, RALGAPA1, EPHA2, SPTBN2, RAF1, STXBP2, CAV1, ITGA5, HEXB, CNP, ITGA3, WDFY3, ITGB1, CDC37L1, USP8, PTPN3, CASK, PIEZO1, SLC4A7, PHLDB2, EHBP1L1, EHD1, CDV3, ARHGAP12, RUSC2, DTL, STK24, RBSN, BAG2, ERBB2, TSPAN15, DENND6A, SUGT1, CRYBG3, MYO1B, PLCB3, THADA, BLTP3B, SMCR8, INSR, SLC12A6, HTT, TBC1D10B, MAP4K4, TRAPPC2B, BIN1, PPP1R21, ATP2B1, SBF1, CTNNB1, PCCB, PTPRJ, ITGA1, PAK4, CNNM3, PIKFYVE, TRAPPC5, ESYT2, NUP93, HYCC1, CPNE8, KRIT1, TRAPPC2L, PLXNB2, ZFYVE26, AP3M1, MCC, PFDN6, CNOT12, CDC42BPA, RUBCN, ACSL4, VPS41, NHERF1, ADAM22, AMOT, MICAL1, TANC2, MACF1, RHPN2, MTMR12, VPS53, PKN3, SIPA1L3, DMXL1, ELFN1, HSDL2, SQSTM1, PKN2, PCCA, DIAPH3, AHNAK, TFRC, FLVCR1, ITSN1, JAM3, TIAM1, DSG2, DTNB, CTNNA1, UQCRH, DLGAP4, SLC9A1, WDR11, PLBD1, DCAF10, ATP7A, PHACTR4, MEAK7, SLC12A2, PML, DIP2B, STAM, GPRIN1, JUP, CLINT1, CCT2, JPH1, APPL1, BORCS6, FERMT2, DOCK9, TPM4, AP3M2, ARHGEF40, ACACA, VPS8, DEPDC7, ABL2, CCT7, ACAP2, HGS, DNAAF5, SLC5A3, CCZ1B, PIP5K1A, HBS1L, NECTIN2, EPN2, PI4K2A, ARHGEF11, MTX2, AGFG1, RASA2, SRC, PACS1, CNOT8, RASAL2, PICALM, MCCC2, SBF2, CHEK1, SNX8, NUMB, SLC30A1, CLIP3, OCLN, EXOC7, ITGA4, CDC42EP4, AIFM2, ITCH, AP1G1, NOTCH1, WASHC2C, ADCY3, AHCYL1, KEAP1, PIK3C2A, LARP1B, VPS45, STX6, IARS2, C2CD2, CUL3, FMNL1, PI4KA, SERPINE1, TRAPPC11, TOM1L2, STOML2, APP, PACSIN2, MINK1, PLCB4, AHCYL2, KRT9, MYO18A, ZC3HAV1, NIBAN1, PICK1, MCCC1, SH3GLB1, ADGRG6, AXL, DBT, SEMA4C, ANKRD26, IGF2R, PCNA, NDUFA13, MPDZ, OPHN1, MICAL3, TOM1, RPS6KC1, RUFY2, DLST, PSMC1, SPTBN1, NIPSNAP1, MRC2, VIPAS39, ROCK1, TRAPPC10, NEK6, MYOF, PLD1, WASHC2A, FCHO2, FAT1, RABL6, PLEKHJ1, RFTN1, MTMR10, MYL6B, APC, AP4M1, MARCKS, C2CD2L, VPS13C, NAPA, ADCY9, GFOD2, ECE1, GARRE1, DCBLD2, PDCL, FARP1, CASKIN2, PPP1R37, GNS, FNBP1, FAM91A1, ANKRD50, CHCHD3, MTMR1, COBLL1, CCT8, DAG1, APBB2, SNX12, DHRS7B, ADD1, SNAP23, FMNL2, AJUBA, MPP7, CD151, SHB, LAMTOR1, EXOC3, IQGAP1, PKP4, YWHAZ, ABI1, PARD6B, TM9SF4, PTPN13, INPP5B, JAK1, HRNR, SPTAN1, STXBP1, CDH2, VPS35, DLG1, CD44, RIPOR1, TTC7B, BAG3, FIBP, PPP2R5D, NHSL3, DOCK10, UTRN, AP1B1, LRRC8A, CCT6A, ADD2, NF2, CEP97, ARHGAP39, SCYL2, SLC8A1, ECH1, LRRC8C, STX4, EPB41L2, CDCP1, PLXNA1, ITGA6, ITGAV, GGA1, LMTK2, STAM2, MPRIP, SNX6, STK10, ABCC5, NBEAL1, TULP3, ANTXR1, VPS37B, EHD4, HOOK3, VAMP2, GOLGA4, TBC1D2B, BASP1, SLC20A2, CEP350, TAOK3, BAIAP2L1, PPP2R5C, SLC16A3, MET, NDUFS7, ATP1A1, PACSIN3, GRAMD1A, N4BP1, UACA, CDC42BPB, ATP2B4, VPS52, PTPRF, NIPSNAP2, ARFIP2, ADGRL2, STXBP3, TDP2, CDK17, ARFGEF3, EPN1, PLEK2, FLG2, DMXL2, TDRD7, TRAPPC12, RPN1, DEF8, KCNMA1, RAB11FIP5, EPB41L5, PPFIBP1, ATP13A3, LIN7A, TNS3, RABEP1, NT5E, CAVIN1, DNAJC10, LNPEP, IMMT, RSU1, MARK1

Column: jci-133-165863-s179.xls-TurboID_and_IP-IP_MS
Caption: Supplemental table 2
Genes (721): TPI1, SPTBN1, CAVIN1, EPB41L2, COPS6, TXNDC5, PPP2CA, TFE3, ZC3H15, BZW1, PGM2, HLA-C, CARM1, USP10, HSP90B1, GNA14, HSD17B11, PRDX3, EIF5, TCF7, LYAR, NPM1, SRM, ANXA7, RPSA, TRIM58, TOP2B, IDH3A, RAB21, GLOD4, PPP2R1A, RPN1, CRABP2, TKT, RANGAP1, LSM4, RANBP1, TRIM6, SPTLC1, SEC22B, CLVS1, PSAPL1, OTUD6B, HPRT1, TUFM, ASNS, DCTN2, SNX2, LUC7L3, PSMA3, DNM2, VDAC1, EFCAB5, COX7A2, PFN2, FH, RPN2, CDV3, AIFM1, ACAT1, PNKP, PSMD3, ATP5PD, PSMG3, CCT8, ATP5F1A, ESYT1, NUDT1, RSL1D1, USP5, COPS2, YWHAQ, CHORDC1, NUDC, ATP1A1, IARS1, RAB2A, NOP56, MRPS23, ACOT7, TBCA, RAB32, GMPS, LRRC47, NME2, TBL3, RPL28, HMCES, DAD1, PTPRF, LAP3, ACTN1, ITGB1, PGD, RAB1B, OSBP, ACTR1A, MYBBP1A, PRKDC, POLR1C, RSF1, H2AZ2, PHB2, IPO7, ALDH18A1, MAL2, TUBB, ANXA4, TUBA1C, CLTA, SLC25A11, PLXND1, LRRC59, AXL, ME1, GNAI2, LACTB2, PPRC1, LIMS1, BCAR1, ARL1, FABP5, SMARCA5, TFCP2, POLDIP3, ARL2, PIN1, H2BC21, AK2, RPL35A, PGLS, NDUFS2, CCDC178, RAB11A, SLC16A3, ALDOC, TTLL12, FLNA, COPZ1, BPIFB1, SND1, AHSA1, NQO1, PPIB, CPSF6, H2BC18, ATIC, GLO1, ANP32A, ABCF2, SATB2, GET3, MYOF, PFKM, H2AC20, TIMM13, HYOU1, TPM4, FASN, GARS1, SNU13, MRPL47, COPE, IDH1, CHAF1B, DDX28, SERPINB6, EXOSC5, PITPNB, FKBP1A, ALDH7A1, XRCC1, DTD1, PSMC5, UQCRC2, CHD5, CS, SUGT1, PTPN1, CYB5R3, DCAF13, NSF, HDLBP, GNB2, ITGA6, SCAMP3, PPA1, AIMP2, PTPA, DDX39B, BUB3, EPPK1, MTAP, MDH2, EIF2S2, DNM1L, EFTUD2, AARS1, ATP5PB, COPA, ACTN4, PRDX6, HSPD1, EIF4A1, UGCG, BTF3, WWP2, POLR3A, ARPC1B, NDUFA5, RPA1, MYDGF, NUP43, PRDX4, LMNB2, APRT, TIMM17B, ARPC4, HTRA2, PSMD6, RTN4, SET, GLRX3, CCT3, SERPINB13, PDIA4, MTHFD1L, G6PD, HSPH1, NARS1, TCEA1, STOM, ACAT2, CSE1L, SUPT5H, TUBB2B, STMN1, TRAP1, UBC, YWHAB, PERP, NACA, IP6K2, RPS19, PHGDH, MDH1, RDH11, SQSTM1, RAB5A, VAPA, TMED7, VAMP7, BIRC2, MRPS27, DAXX, SRSF10, UBE2N, PI4K2A, SARNP, COPG1, PRPS2, OTUB1, IL1RN, SLC38A1, THOP1, GYG1, SARS1, NT5E, PFDN2, CTPS1, SLC25A13, NDUFS3, PFN1, SOD1, PSMD5, FRG1, MARS1, GDI2, CTBP1, GPD2, VAMP2, SAE1, TRIP13, EPHA2, ALDH3A2, NOC4L, NFAT5, SEPTIN2, KBTBD7, MAPK1, EML5, BSG, TRMT112, COXFA4, MT-CO2, PSMD4, NEU2, CDC42, NSFL1C, OLA1, PRKCSH, PSMD14, KDELR1, PSMD7, KRT18, PAFAH1B1, CALU, RFC5, MAGEA4, NOP58, NHP2, SNRPG, TOLLIP, FLNB, COPB1, SLC3A2, TMED10, RPS21, USP14, CSDE1, UGDH, AGK, RARS1, LDHB, ARPC2, PPM1G, HGS, CACYBP, CYC1, HMGB1, RMI1, HINT1, XPO5, NFYC, GALK1, SRPRB, IFITM2, ADH5, ENO1, PSMC1, PDHA1, CCT7, INPP5K, RO60, ATP5MF-PTCD1, CRKL, RAB14, SUMO3, CUL1, M6PR, AHCY, OCIAD1, RBM3, ARCN1, TTC21B, FIP1L1, FAM50A, CBX5, SLC7A5, SLC38A2, PSMD2, ZBTB10, EBNA1BP2, LASP1, YOD1, SNRPC, PSMC3, CKB, GANAB, GPX4, DDX39A, PSMB6, PSMD11, LRPPRC, NOP2, SLC25A24, ARF3, DYNC1I2, TARS1, TBCB, SF1, EXOSC4, PSMC4, COPS7A, RAD23B, ARPC5, GOT2, SNX6, ARPC3, TPM3, STAU2, BAG6, IMPDH2, NAP1L4, KLK10, COX15, RPL18A, DDOST, ARHGDIA, CPNE1, TCP1, CAP1, CUL2, ATP6V1E1, P4HB, HSD17B12, RPS27A, VDAC3, VIM, SRSF1, KRT31, PSMD1, ELAC2, DR1, TWF1, POLB, DPP3, COTL1, PROCR, GCN1, PSAT1, SNRPA1, SPCS3, UBA1, CCT2, HM13, HSP90AA1, PYGB, FKBP4, MSH3, PDCD6, TSN, NIFK, RPP30, UAP1, GSN, SAFB, GLUD1, APMAP, RAB1A, CBX3, MYH10, WARS1, NANS, PSMD12, QARS1, ATP6V0C, BANF1, SF3A3, CHMP4B, EDF1, PEPD, STX7, TUBB4B, PNO1, TUBA4A, PDIA6, NDUFS7, ANO7, POLR1G, LARS1, WRN, BAG2, CCAR2, PKM, MAP2K3, GRPEL1, HSPA4, EIF2S1, PGRMC2, RPL5, MKRN2, TUBB6, ATP5F1B, MCM6, NAT10, IMPA1, RAN, ECH1, SKIL, GAPDH, PAICS, VPS35, TUBB4A, DNAJC9, TRIM28, NCEH1, TRIM25, DCAF10, PSMC2, ALDOA, PDCD6IP, KRT79, GFPT1, VDAC2, CKMT1A, PPIA, H2AX, PLAUR, AP3M1, TOMM40, XPOT, ERP29, PARP2, RACGAP1, TAGLN2, ACTR3, TMPO, ARPC1A, PSME3, SUPT16H, COPB2, EEF2, DNAJC11, POR, HP, TUBB3, LDHA, SCAMP4, RNPS1, CCT6A, GART, EZR, ATP2A2, GSK3A, RPF2, KRTCAP2, MAT2A, HSPA2, CCT4, MOB1B, FARSB, NUP153, FUBP1, WDR1, STIP1, ARPC5L, ATP6V1A, DMBT1, MCM4, YKT6, RPLP0, RALA, YWHAZ, UQCRFS1, EIF4G2, TAF15, UBQLN1, PHB1, CLTC, AHNAK2, YWHAE, ACTR2, ASPH, PPP2R1B, CGAS, EFHD2, SMU1, PLIN3, DNAJB1, EEF1E1, LMAN2, HK2, AGA, YWHAG, BLVRB, THUMPD3, PPM1B, LANCL1, TOP3A, STT3A, S100A11, AKR1C2, PPP1R13L, UMPS, CLIC1, PSME2, NCSTN, ACTB, EXOSC2, UCHL1, PLD3, EHD1, UBE2L3, KIF5B, CANX, HSPE1, ACTC1, SEC11A, ETFB, GLG1, AGO2, RPL14, PFKP, NDFIP1, REXO2, HACD3, FMNL3, COPS4, CSNK1E, UBTF, TOR4A, MMS19, DDB2, PSPC1, NDUFB10, SPOUT1, ANXA11, EIF4A2, PTRH1, BCAP31, VASP, PDIA3, MEMO1, CBR1, AIP, METAP1, KPNA2, CDC20, PGAM1, ECPAS, YWHAH, EIF2S3, NSUN2, FSCN1, EIF4H, DKC1, RBBP4, SFXN1, SERPINB5, ETF1, KLHDC10, XPO1, ANXA5, RAB7A, PA2G4, PPP1CA, DYNC1LI2, DYNC1H1, SDCBP, KRT73, GRHPR, TFRC, NUFIP2, GPI, SBDS, HAT1, KARS1, DDX21, CEP170, MCM2, SEC31A, TOP2A, SSRP1, TPT1, PDCD5, HSP90AB1, DAZAP1, FLNC, IPO5, YARS1, PFDN6, CAD, RPA2, RRP9, SLC20A1, NIBAN2, VCPIP1, PSMD13, CYFIP2, CCT5, PSMD8, ARF6, RPS6, TDRD12, RHOA, SNRPB, ERBB2, HNRNPA0, ACIN1, GLS, FDPS, S100A16, IL36G, SSR3, CALR, TNPO1, CUX1, HNRNPA2B1, MCM3, PSME1, SUPT4H1, EVPL, PGK1, SAR1B, MACROH2A1, HSPB1, TPD52L2, RPL31, IQGAP1, UBE2D3, ACO2, PTRH2, PEBP1, DFFA, AP1G1, H2AC25, PRDX5, PSMC6, PFDN1, BRIX1, HDAC2, SRP54, ANP32B, CYCS, TOMM70, DYNLRB1, MSN, SERPINE1, UHRF1, GSTO1
